Gene lists read by software from the paper's tables and supplementary files (Rummagene). Names were converted to human gene symbols, whatever the organism studied; row order is not kept.

Genes (37): BCL2L2, CBX5, CCND1, CSF1, DARS1, E2F1, E2F2, ERBB2, ESCO2, ETS1, FGF2, FOXM1, G3BP1, H2AX, HMGA1, KLF6, LOXL2, MAT2B, MMP16, PGF, PRDM14, PTEN, RAB14, RAB22A, RUNX2, SKA1, SLC7A11, SOX4, STARD9, TFE3, UBE2C, VEGFA, WNT5A, XIAP, YAP1, ZEB1, ZEB2
Column: 12935_2023_Article_2861.nxml--Gene
Caption: LncRNA MALAT**1**  Role of lncRNA/miRNA/mRNA axis in promoting ccRCC progressionFAM193B,TBX15,BMI1,ZEB1,ZEB2Jagged1,CXCR4VEGFR,YAP,FLOT1,AKT,ERK,JNKHMGA1SATB1,YAP1G3BP1BCL-WZEB1N-Cadherin,VimentinDARSCHSY1,SLC2A3TFE3Siglec-15FOXM1CCND1MMP16Cyclin D1,Cyclin D2PRDM14ERK/AKTRAB14COL11A1, RUNX2,WNT2,IGF-1R,MDM4ZEB1,TwistYAPE2F1Y-boxMAPK1,IGF1RKLF6FGF2ZEB2,ACVR2B, BIRC5,KIAA1324E2F2WNT5AVEGFSKA1TOP2A; BIRC5H2AXEZH2,DLL4CBX5ERBB2IGF-2c-Myc, CyclinD1, MMP-2STAT3,PD-L1HMGA2Rab-3DHIF-1α,AXL,EZH2,VIM,ZEB1,ADAM9, CCND2, VEGFA,ZEB2,ST8SIA4;ETS1LOXL2PGFMMP2, MMP9CED-9STARD9PTENKLF4, NANOG, CCNE2SOX4CSF1RUNX2Cyclin D1ESCO2SLC7A11ZEB2RAB22AXIAPMAT2BUBE2C

Paper: PMC9893571
